Gene lists read by software from the paper's tables and supplementary files (Rummagene). Names were converted to human gene symbols, whatever the organism studied; row order is not kept.

Genes (7): CCL2 IL10 IL13 IL17A IL4 IL6 VEGFA
Column: cancers-11-01054.nxml--Cytokines
Caption: vomiting and fatigue, appetite loss and disturbed sleep/insomnia, and poor QoL, as summarized in **Table 4**  Linear regression estimates for EORTC QLQ-C30 with selected cytokinesβIL-1βIL-4IL-6MCP-1IL-10IL-12IL-13IL-17GM-CSFVEGFTGF-β1IFN-γ

Paper: PMC6721312
